Gene lists read by software from the paper's tables and supplementary files (Rummagene). Names were converted to human gene symbols, whatever the organism studied; row order is not kept.

Genes (7): CDC7, CDK1, CDK11B, CDK12, CDK2, CDK7, CDK9
Column: v1.xml-Table_1-main_target; 12964_2026_3219_MOESM6_ESM.docx-0-Main_target

Genes (16): CDC7, CDK11A, CDK11B, CDK12, CDK14, CDK19, CDK2, CDK4, CDK5, CDK6, CDK7, CDK8, CDK9, GAPDH, HPRT1, RACK1
Column: v1.xml-Table_2-Assay_ID

Genes (15): CDC7, CDK1, CDK11A, CDK11B, CDK12, CDK14, CDK19, CDK2, CDK3, CDK4, CDK5, CDK6, CDK7, CDK8, CDK9
Column: 12964_2026_3219_MOESM1_ESM.xlsx-Tabelle1-Unnamed_1

Paper: PMC13628873
